Gene lists read by software from the paper's tables and supplementary files (Rummagene). Names were converted to human gene symbols, whatever the organism studied; row order is not kept.

Genes (33): GSDMC GSDMB PJVK NLRP2 GSDMA NLRC4 CASP4 IL1B NOD1 GSDME PYCARD PRKACA NLRP6 TIRAP CASP5 PLCG1 IL18 AIM2 GPX4 NOD2 NLRP7 CASP3 SCAF11 CASP1 GSDMD CASP6 CASP9 NLRP3 NLRP1 ELANE TNF IL6 CASP8
Column: 12672_2024_1315_MOESM1_ESM.docx-1-Genes

Paper: PMC11393226
